Paper: PMC6068144
Source: Rummagene, which extracts columns of genes from supplementary tables. Genes are given as human symbols even where the study used another organism, and not in the table's order.

Column: 41598_2018_29847_MOESM2_ESM.xlsx-Approach_2_-_Manual_curation-Gene_complex2
Caption: bidirectional communication between the circadian clock and the immune system (Fig. 1, and Table **S1**)  Supplementary Table 1
Genes (39): BMAL1, CCL2, CCL3, CCL4, CCL5, CCL8, CD86, CLOCK, CRY1, CXCL1, CXCL11, CXCL8, CXCL9, GZMB, HLA-A, HLA-B, HLA-C, HLA-E, IFNL1, IFNL2, IFNL3, IL11, IL15, IL18, IL1B, IL6, NFKB2, NFKBIA, PER1, PER2, PER3, PRF1, PTGS2, RELA, RELB, S100A8, STAT3, TLR9, TNF
